Source: Rummagene, which extracts columns of genes from supplementary tables. Genes are given as human symbols even where the study used another organism, and not in the table's order.

Genes (16): TNMD, MMP1, MMP9, COL5A1, SCX, TNC, IL6, MKX, MMP13, COMP, MMP2, MMP8, MMP3, COL1A1, THBS4, SOX9
Column: 12015_2024_Article_10693.nxml-Table_1-Gene

Genes (5): IFNGR2, STAT1, TNFRSF1B, TNFRSF1A, IFNGR1
Column: 12015_2024_Article_10693.nxml-Table_2-Marker

Paper: PMC11087315
